Paper: PMC10824646
Source: Rummagene, which extracts columns of genes from supplementary tables. Genes are given as human symbols even where the study used another organism, and not in the table's order.

Column: 1349-7235-63-0063.nxml-Table_2-Gene_name
Genes (16): ACVR1B, DNMT3A, FBXW7, TP53, TGFBR2, CASP8, KMT2D, PPP2R1A, CD22, KRAS, KEAP1, PTPRO, TENT5C, APC, POLE, MTOR
